Source: Rummagene, which extracts columns of genes from supplementary tables. Genes are given as human symbols even where the study used another organism, and not in the table's order.

Genes (5): MMP3, IL10, MMP9, MMP13, IL6
Column: main.nxml--Unnamed_0
Caption: with actin serving as the reference gene [38]. The primer sequences were shown in **Table 1**  Details of the RT-PCR primer sequencesMMP-3MMP-9MMP-13NF-κBTNF-αIL-6IL-10β-actin

Paper: PMC10130884
